Paper: PMC9882957
Gene lists read by software from the paper's tables and supplementary files (Rummagene). Names were converted to human gene symbols, whatever the organism studied; row order is not kept.

Column: pone.0280905.s004.xlsx-Sheet1-gene_name
Caption: heatmap, 37 genes of which were down-regulated and 19 genes of which were up-regulated (**S4 Table**)  Clustering diagram data of important DEGs.(XLSX)  Click here for additional data file
Genes (55): COL3A1 MYD88 IL1B FN1 IL36A IFIH1 IL6 SFN SOCS3 MMP13 CCL20 AKT3 PPARG EDN1 ITGAV ATM SQSTM1 HSPA1A ITGA1 CCNE2 CASP8 MYC HBEGF TNF GNB5 CHEK1 LRRK2 FABP4 ITGB8 WNT3A BRCA1 MMP9 HDAC2 IL1A LPXN SOCS1 CCL5 THBS1 CCN2 HMOX1 GNB4 COL1A1 ARRB1 BMP2 PPARD TP53 LIF CDKN1A IRF7 RIGI TOLLIP ATR CCND2 WNT5A TCF7L2
